Paper: PMC5939568
Gene lists read by software from the paper's tables and supplementary files (Rummagene). Names were converted to human gene symbols, whatever the organism studied; row order is not kept.

Column: v1.xml-Table_1-Gene_name_human
Genes (16): PPP2CA, PPP2CB, PPP2R1A, PPP2R1B, PPP2R2A, PPP2R2B, PPP2R2C, PPP2R2D, PPP2R3A, PPP2R3B, PPP2R3C, PPP2R5A, PPP2R5B, PPP2R5D, PPP2R5E, PTPA
